Paper: PMC5247683
Source: Rummagene, which extracts columns of genes from supplementary tables. Genes are given as human symbols even where the study used another organism, and not in the table's order.

Column: srep40988.nxml--Gene_mapped
Genes (5): CETP, KSR1, BUD13, TTN, ZNF106
